Paper: PMC12824659 (part 9 of 9)
Gene lists read by software from the paper's tables and supplementary files (Rummagene). Names were converted to human gene symbols, whatever the organism studied; row order is not kept.

Column: BLOOD_BLD-2024-027692-mmc9.xlsx-Zhang_et_al-Unnamed_88
Genes (1554): PRELID1, PPFIA1, H2AJ, GPRC5B, HIPK3, SLC25A43, DDX21, ELL2, TUBB2B, SYNPO2, EGR1, NEU1, SLC39A14, DYNC2LI1, NFATC1, CYBRD1, CCDC126, WBP1L, PTX3, RHOQ, LRRK1, EDNRB, SAMD4A, SOWAHC, EGFLAM, ZC3H3, BMPR2, S1PR1, LRP1, COL11A1, CDKN1C, GSE1, EHD2, SNTB2, CHORDC1, FXYD1, DAPK2, IFFO2, RASL11A, SPRY2, MYO1B, DENND2B, NHSL1, CNKSR3, NAB1, SPRY1, KCNJ15, TSPAN18, SIDT2, PTPRM, ZNF503, APOL4, PARD3B, RGS16, RRAGA, SPHK1, SAV1, TCF7L2, TINAGL1, HNRNPU, PPP1R15A, ACTA2, BACE1, PARD3, BTN3A2, DNAJB1, EYA1, CRK, COL15A1, DLG5, PLAC9, JUN, NKIRAS1, GADD45A, IFITM1, RABGAP1, TAGLN, SEC24A, ACTN1, CDC42EP5, FHOD1, LPP, IL11RA, PTPRK, ELOVL5, LETM1, ARID5B, SLC41A1, CDKN1A, NFE2L2, CRIM1, CSRNP1, DLC1, MAP9, HSPA1A, GGT5, TSPAN4, SLC6A1, HOXC6, KCTD10, TRIB1, LMNA, NQO1, NOL10, ALX4, KREMEN1, GNPTG, HIVEP3, GLA, TNFRSF10B, PHF21A, CDC42EP1, PLEKHS1, SHISA4, CANT1, TDRP, IFIH1, TMEM128, HIP1, WSB1, CDH11, JAG1, SDC4, COL5A2, LRP10, PLEKHG5, MAP3K6, ZNF608, ANK2, VMP1, MXRA7, METRN, NRXN3, ZNF267, CPNE8, ATXN2, TMEM204, TMEM53, DUSP4, LGALS3, IFIT3, EPB41L1, CXCL10, HSPA12A, PEAR1, FBXL7, SAMD4B, TUSC1, WASF3, OSBPL5, ABI3BP, SNX21, NEO1, SERINC1, KITLG, CHMP1B, CLCF1, ADAMDEC1, SRPX, RFX2, NXF1, SLC25A12, DAB2, ITPRIPL2, PTGES, CHTOP, SGCB, SOX9, IL1R1, MACROH2A2, VCAM1, IRF1, HK2, TMEM45A, WNT5B, ENAH, CCL13, CDADC1, TNFAIP6, OBSL1, USP47, ZFP36, MEIS3, TMEM64, DPH3, UBQLN2, ARHGEF28, LIMK2, CEP170B, COL1A1, CEP112, ZNF12, IER2, LATS2, DPYSL3, RCN3, RHOC, ZNF200, ROR2, TULP3, AASS, MAP4K4, TGIF1, NOC3L, CDC42EP4, KLF4, HSPA14, ABCA1, NKX3-1, TP53I11, CEPT1, SGCE, RASGEF1B, SNTA1, ZNF436, TJP1, EXOC6B, SORBS2, PLEC, ST6GALNAC6, PNRC1, PRELP, NR2F2, PTH1R, ADAMTS10, EIF4G3, NRP1, CEBPD, NLGN2, STING1, SEMA6D, KLHL36, MMP19, IER5L, H2BC21, SPARCL1, WNT4, DNAJA1, AGO3, PEAK1, DHRS3, LOXL2, CA13, CDC42EP2, TBC1D16, ZNF302, IFRD1, ZCCHC14, SMAD7, FAM43A, ADAMTSL3, CNTN1, IGFBP5, CXCL14, FOXO3, NDN, FKBP9, SEPTIN8, ARHGEF17, ATF3, DDIT3, PPP1R13B, CHIC2, TMEM88, TNFRSF19, DEGS1, AMMECR1L, RAB21, ITIH5, ICAM1, TMED5, FKBP7, CPD, HES4, TRIM47, RAB3IL1, SMOC1, FILIP1, TPM2, RNF19B, RAI14, NRBF2, NAF1, CXCL2, NFAT5, NFKBIA, LRP3, TOP3A, TMEM115, PDZRN4, GNAL, OSMR, FNDC3B, ZNF565, NFIB, ACVRL1, RBMS1, RNF146, ECM2, TUBG2, MAFB, SPRY4, SEMA4C, RHOB, ADIPOQ, PCGF1, FOSL2, TGFBR3, CNP, ARF4, TNC, ARL13B, CLIP1, NUAK1, CSF1, OLFML2A, MRPL32, BMP5, KAZN, RND1, FAS, PLEKHA3, CCN6, RHOBTB3, EIF5, NIT1, PLAT, NME3, MORF4L2, APPBP2, PLEKHH2, CAV1, FAM171A1, SLC49A3, NMB, GSN, FKBP10, BICC1, SEPTIN10, ZNRF3, FMNL2, RSPO3, NFATC2, KIAA0040, RBP1, COLEC12, TRIM2, BAMBI, INSIG2, CD14, SNCG, APOL2, IGDCC4, TANC1, HIC2, STAT2, PELI1, ITGAV, ZNF460, BMP1, NXT1, TUSC3, S100A16, THAP3, PI4KB, ESM1, APP, SPSB1, EGLN2, PDGFRB, PTS, APBB1IP, WNT11, SUFU, PID1, PITPNM1, TP53I3, PER1, RDX, CCBE1, PLEKHF1, TIMM23, SBF2, PTGR1, IRX5, OAS1, NINJ1, SLC25A33, CLMP, KCNE4, TXLNG, NRIP3, FAM110B, MRFAP1, CSRP2, PLOD1, RRBP1, ZNF532, ACSM5, MAFK, LTBP2, TMTC2, DCAF5, AMOTL2, RFX1, KSR1, PLEKHA4, AEBP1, MORC4, NXN, SULF1, GCLM, RARRES2, MATN3, ENG, DSP, CP, USP42, ANKIB1, PTPN13, VASN, ALDH1A3, SCYL1, GADD45G, MAP2K4, ABCA8, CCN2, AHNAK, STON1, FRMD6, ARMCX2, ANK3, NAV3, TIMP4, VGLL4, CSPP1, RFTN2, PRICKLE2, ATF7, PLAAT4, TSPAN31, SATB2, ANKRD50, KIF1C, IQSEC2, COL3A1, TNS3, PLAGL2, RBMS3, CHL1, FADS3, NRG2, LRATD1, SESN2, RBM43, CHST14, SPATS2L, TOB1, MYADM, CFH, CHMP5, MID2, PALLD, ANAPC10, TSPAN8, STK3, CYP27A1, TRABD2B, TRIM25, UGGT2, MLF1, DUSP5, CHST15, RCN1, ALDH9A1, CPN2, TCF7L1, PLXNB2, FOSB, FOS, MICALL2, TP53BP2, SHC1, GNA11, NMRK1, CACHD1, PCSK5, PRKCA, IL32, JMJD6, DDR2, PAPPA, SLC35B2, COPZ2, SSBP3, TNFRSF1A, EPDR1, STARD13, DUSP16, EMP1, SPRED2, CCDC170, EBF1, EPHX1, DST, NFKB2, CTSL, EXT1, BATF3, CAMSAP2, IER5, SGK1, DBP, CTSC, DENND4A, CACNA2D1, FNDC4, SQSTM1, PLXNA1, RSPRY1, LGALS3BP, CDKN2AIP, EPS8, USPL1, IFIT1, AFAP1, MT1A, PGRMC1, SERPING1, WWTR1, SLC25A25, TMEM119, ANKRD42, NHERF2, IKBIP, EPB41L4B, SBDS, TOB2, TNFAIP3, PRDM5, EXOC3L4, TMEM47, GEM, TPBG, ARHGAP12, TPM1, SCO2, DUSP14, LINGO1, GNG12, TDO2, SSTR2, TNFSF12, MYO10, LRRC8B, GLUD1, PPM1N, IFIT5, FBLIM1, RND3, MCAM, CAMK2N1, MGP, SPRED1, OAS3, BAZ1A, ZNF703, TRMT44, TSC22D2, GPR153, EFEMP2, FAM13C, ADH1B, EGR2, ZNF362, ZNF462, DZIP1, TFE3, OLFML1, FNDC1, ZCCHC2, PLOD2, CAV2, IER3, LDOC1, WIPF3, CNN2, ZNF689, HTRA3, UAP1, SPATA18, NCKAP1, ID1, TPST1, DUSP8, RELB, PROCR, CHSY3, CNPY4, MDFI, MMP14, ZBTB2, GCH1, TNFRSF12A, PGF, SOCS5, NAPB, ZFP36L1, A4GALT, PITPNB, PTPN14, NUP153, IFT38, SH3PXD2B, APOE, OLFML2B, ERRFI1, ISLR, WFDC2, MSX1, LGI4, COL18A1, GIPC1, CRY2, GSTA4, TESK1, HBEGF, BCL6, WDR74, SURF4, FBXO17, ACSS3, LIFR, CREBL2, TWSG1, ACAP3, SLC1A3, SLPI, GRINA, IFNGR2, FMO2, MYLIP, ZNF324, CDO1, PLSCR4, MYC, DENND2D, TOPORS, SEPTIN4, ITGB5, NFATC4, NGFR, COL4A2, FBXL12, NRXN2, CNTFR, RBM7, IGFBP6, NECAB1, SLC30A7, BIN3, CTSO, SH3PXD2A, TFEB, RHOU, LACTB, SMPD1, HCAR2, SERTAD4, CD248, TXNDC15, HFE, PALM2AKAP2, EEA1, THAP7, COPS2, LUC7L, TFPI, SH3RF3, CALU, LTBP3, ALPL, MPDZ, SMCO4, BOD1, IL6ST, IGFBP3, BPIFB1, KLF10, TBC1D9, MEIS2, AKIRIN1, NCOA1, CFD, ZNF322, CISH, PSMC6, ABCA9, LTBR, DENND5B, TMEM50A, SSH1, MAML2, IGF2, MBIP, DMRTA1, PER2, PHF23, HAPLN3, FAT3, ADM, LAPTM4A, TLR4, MAN1C1, LIMA1, CCN5, NBPF1, IGFBP4, GPR137B, MSC, HYAL2, MCL1, PLSCR1, SYNM, ATF2, CSAD, VCAN, ZDHHC14, LMO4, ARMC5, CCL2, CFAP210, FGD6, FOXD1, WLS, PDGFRA, DNAAF2, EGLN1, PTTG1IP, MED31, RGL2, PML, IPMK, RIGI, HOXB7, ELL, CXCL12, SRSF7, COL5A3, TMEM98, MT2A, COL28A1, ANGPTL2, HECTD2, NR4A1, TMEM231, FBXO30, ITSN1, HSPA1B, RSPO1, GABRE, SGMS1, PODNL1, MIDN, TMEM165, DAAM2, EMILIN1, NBL1, TMT1A, LUM, TXNL4B, FRMD4A, LOXL1, EFEMP1, NCAM2, RGS3, TSKU, CLIC4, MYO1C, ADAM17, MT1E, HMOX2, ZNFX1, CMYA5, EHD1, IRF7, PHC2, TSHZ3, AGRN, COL12A1, CYP1B1, CD40, ZNF423, CILK1, PANX1, CHI3L2, NFIL3, AHR, ACO1, LRP11, FZD5, MYOF, YES1, HLX, NCALD, FAM89A, ASAP3, KTI12, NFIC, PRSS23, RNF180, UBE2H, ZNF446, MEX3D, SMOC2, HIC1, RUMY4, TF, SPARC, KLHL18, CBLN2, DNAJC25, PHLDA2, RHOD, ARID4B, PTGFR, ANGPTL4, LDLRAD3, SOD2, BCAR3, SLC25A44, SLC7A2, CALD1, PER3, B4GALT5, NLGN1, DCLK1, ARFIP1, CNN3, POLR2H, GOLGA2, HOXB3, PKNOX1, ZNF408, MARCKS, HAS2, CETN3, ACVR1B, RAI1, RIC8B, TPPP3, APPL2, IL7, HNMT, SLC22A17, LONRF1, NR1D2, TENM2, RCL1, ASXL1, DLGAP4, ZSWIM6, NR4A3, LENG1, FGFR1, LIMCH1, C1QTNF1, DNAJB4, GFRA1, HIVEP2, ATP9A, B4GALT4, NCKAP5L, DENND2A, DHRSX, HIF1A, RGMB, TRIP10, PTPN12, GOPC, DNAJA2, JDP2, NSRP1, PDLIM2, COL1A2, TNFRSF11B, LRP4, ABCA6, ARRDC3, EBF3, LDLR, CD200, IRF2BP2, RBFOX2, DRC4, ADAMTS1, ARIH1, CYTH2, QKI, SERTAD3, RBPMS, S100A13, SFRP5, DAPK3, TIPARP, ACVR1, TAP1, COL6A3, FAM20C, LOX, DYNC2H1, MRPS6, DCUN1D4, WWC2, BRMS1L, PPRC1, HOOK2, ENPEP, THBS1, SLC27A3, HSPH1, PBX4, CMTM8, GPD1L, COL4A1, PURA, RAMP2, TP53INP2, LRRC8A, TMEM132C, ENKD1, RSRC2, CYP4V2, PABPC4L, TEAD2, KRABD5, EML1, HSPG2, NPTN, HIPK1, GAS6, LRIG1, TWIST1, LAMA4, IFNAR1, DTWD1, NT5E, MAST4, TEF, SBNO2, ARHGAP23, YY1AP1, GDF10, AFAP1L2, NECAB3, LEPROT, EFS, PLCE1, TBC1D12, FAM120AOS, CNIH4, ZC2HC1A, BAG3, SAMD9L, NRN1, IGFBP7, SNAI1, BDH2, ARHGEF10, ECHDC2, KRIT1, LRRC4C, NSG1, PHF2, PITX2, NDRG1, FBXO32, PLEKHA5, KBTBD2, PIM3, NCKAP5, PI4K2A, THY1, CD276, ZNF548, RTN4RL1, FAT1, ACKR3, ANTXR1, SYDE1, NAMPT, ZNF513, SPATA2, NID2, RUNX1, EGFR, TMEM54, GABBR1, LRRC1, FZD7, CCN1, IFT43, SLC27A1, SASH1, UGCG, DMWD, MRGPRF, DLX2, GAS1, DOK6, OSBPL10, DPM1, ING1, MX1, TRAFD1, KLF6, TEAD1, EYA2, PTN, TBX2, TEAD3, NOP2, PARP14, PARVA, SMARCD3, YAP1, SCML1, BCAR1, MMP28, H3-3B, PREX2, VEGFC, TRIP6, PLK3, CORO6, IRS1, PMP22, ADPRH, PPARD, HP, MAP1LC3B, SYNPO, TNFSF10, DHX58, CRH, ZCCHC24, CHSY1, TNRC6C, BCL3, SHC2, TIMP3, CRYAB, GLT8D2, FAM20A, H6PD, TMEM37, FLOT1, CNOT12, LAMB1, FARP1, NLGN4X, FKRP, COL7A1, VGLL3, THBS2, REEP3, CRIP2, RAB11FIP5, MOB3C, DMD, SPATA6, ITGA5, DUSP1, LAMB2, ZFAND5, PTGDS, STEAP4, TRIP11, FZD1, TENM4, ANGPT1, SLC22A3, CCDC80, GLIS2, CTSK, ABHD5, MANBAL, IFI44, CPXM2, GORASP1, TANK, PDK4, GPM6B, BCOR, EFHD1, HOXA3, PCDH18, POLI, PDE8A, ZNF136, TRIM69, PITRM1, HLA-F, NR2F1, NID1, CLMN, EMP2, SERTAD1, ENC1, RUMY1, SNAPC1, NFKBIE, TXLNA, ITGA1, UNC5B, PTGS2, KLF9, TIAM2, TRIM8, TSPAN7, CH25H, SEC14L1, ABL1, RBM25, INHBB, SLC2A10, GBP3, HELB, SERPINH1, CYB561, MAFF, IRF2BPL, TLR3, EPAS1, TPRG1, WTAP, BOC, UBR5, PIM1, PHLDB3, VPS37A, SKI, FZD8, MOK, WFS1, DOCK6, AZI2, STOM, NEK6, KLF2, FOXC1, CYB5A, PPP2R3A, GALNS, SNED1, RRAGC, ID2, STAT1, COQ10B, ERGIC2, GJA1, LZTS2, UBAP1, GMDS, ADAMTS4, FDX1, MDK, TUT7, SIX1, CCNL2, CEBPB, IRX2, ERF, IRAK2, NAB2, ETV7, INPPL1, SOCS3, NR1D1, TMEM63B, SOD3, TFPI2, PPIC, RASD1, DZIP3, APOD, STAM2, SORBS3, MYO6, CITED2, TSC22D1, GLIS3, IL17RC, TTC28, FAM219A, BMP2, ZC3H12A, C1S, PLIN1, ZBED1, PLEKHH3, SNCAIP, DLX5, MICA, PCOLCE, TMEM108, URGCP, TMEM185B, PPIL4, ADAMTS9, GPRC5A, EVI5, OSR2, LPAR6, CRISPLD1, ZSWIM8, SIX2, GBP1, PDE1A, SOX5, AKIP1, RCAN1, ZBTB4, ATN1, GPC4, TOP1, EGR3, NFKBIZ, SLC9A1, HMGCLL1, RUNX1T1, NNMT, PHF1, ODF2L, BAD, APOB, IFITM2, TNFAIP2, PPFIA2, PLAAT3, YTHDF2, MAGI1, MRAS, TMTC1, ANG, PDGFRL, PTGIS, NOTCH3, IGHMBP2, RAB20, MT1M, SLC2A3, SMARCA1, PTGER4, NTRK2, DCN, LBP, FBLN5, AFF4, APOL6, NPB, FGF7, FHL1, SCD5, ASPA, NRSN2, SH3D19, OASL, FMO3, PPP2CB, NEDD9, PTPRG, MXRA5, BLZF1, NAV2, C1RL, SLC4A4, JUNB, RDH10, PLIN4, LRRN3, MLLT6, FAM114A1, CDKN2B, RALGDS, SPAG1, SLC35A5, UNC50, CERCAM, NCOA7, AHI1, RAB11B, XAF1, ARSJ, CRISPLD2, RIPK1, NUDT4, NIBAN2, SLC39A1, SYNJ2, BHLHE40, LMCD1, IFI16, PDLIM4, LRIG3, JUND, ADCY3, SSPN, OLFML3, KIAA1671, LACC1, COX7A1, GINM1, BHLHE41, PLK2, PPP1R15B, ID3, CASP7, PELO, MAP4K3, RNF217, KDM6B, PLXND1, FBLN1, CKAP4, CAMK2D, COL16A1, IRF2, ADAMTS2, PHF13, COL6A1, TEX14, CYB5D1, RGL1, GPR88, PHLDA1, PXDN, RGL3, MMD, MAF, UACA, SNAI2, HSPB1, RARRES1, ANKRD35, VWA1, AGTR1, HYCC2, PTPRS, TIMP2, BTG3, ZNF844, SERPINF1, IFITM3, CD151, TMEM176B, ALAS1, CTNNAL1, ABCC9, WTIP, KRCC1, IGFBP2, SLCO1C1, ID4, GLI3, HELZ2, FAM222A, CHRDL1, DRAM2, RAB1A, FGFR3, FAM3C, PMEPA1, ZC3H6, NABP1, INSIG1, EFNA5, RFTN1, SEMA7A, ITPKC, PLA1A, MAPK8IP1, CRY1, ZBTB21, SLFN5, AKR1C2, NUPR1, WASL, NFE2L1, MARK1, TSPAN6, TMEM176A, HES1, LEPR, SCUBE1, ZFAND3, S1PR3, NUCB1, JAK2, PTK2, DSEL, MAPRE3, FSTL1, ARL1, PTGFRN, APOL1, SLITRK4, CEBPA, MTCL2, ENPP2, TSSC4, THNSL2, TMEM50B, CCNL1, DMPK, SCRN2, MTARC2, SLC1A5, KLHL22, ARHGAP42, ARL4A, C1QTNF6, LARP6, LRRC10B, CREB5, C1R, DTX3L, LPL, SLC30A1, DNAJC18, TCEA3, ITGBL1, COL6A2, LRRC32, GLDN, RASSF8, GLDC, DYNC1I1, PFN2, BTN3A1, FRZB, ZNF626, SCARF2, SLIT2, MIDEAS, SLC7A10, EPHA2, NRP2, SCARA3, SMYD4, PODN, WDR86, ARHGAP10, SMURF2, RRAS, MXRA8, OPTN, TMEM150C, ZFHX4, BMP4, FERMT2, FKBPL, RRAD, LACTB2, BGN, DCUN1D3, DIPK1A, GADD45B, GPX8, SOCS1, HTRA1, SPIRE1, MMRN2, RARA, HILPDA, FOSL1, APBB2, MALL, EMCN, SYNE1, FRS2, ROCK2, SLFN11, CMTM3, MMP2, GABARAPL1, PCGF2, DIP2C, CLSTN3, MRC2, CTTNBP2NL, DNAJC27, TPRA1, KLHL25, GNAI1, NOD1, SH3RF1, KDELR3, EMC2, FGFR2, PPARA, IRGQ, FMOD, ACVR2A, HOXC9, GLTP, GHR, EFNA1, FMO4, SLC35C1, MID1IP1, ZNF654, EPB41L2, OTUD7B, MX2, PPARG, S100A11, PHLDA3, SFRP1, NHS, PPP3CB, PNPLA2, TRAF4, STOML1, OTUD1, ADAMTS7, ZNF117, MATCAP2, CBY1, NR2F6, NUMBL, GASK1B, HS6ST1, RXRA, TMED7, AK4, VEGFA, STARD8, CHST3, SLIT3, PXDC1, IL34, ADIRF, CHAC2, MAP1LC3A, PLEKHG2, OLFM2, CHRD, AIFM2, TBX15, SNX7, BMPER, ZNF461, RELA
